Source: Rummagene, which extracts columns of genes from supplementary tables. Genes are given as human symbols even where the study used another organism, and not in the table's order.

Genes (19): ATRX BRAF CDKN2A CDKN2B CIC EGFR FGFR1 FGFR2 FGFR3 FGFR4 FUBP1 H3-3A IDH1 IDH2 MYB MYBL1 NOTCH1 TERT TP53
Column: CJP2-11-e70057-s001.pdf-0-1p_19q_codeletion

Genes (19): ALK H3C2 H3C3 MET MN1 MYCN NF1 NF2 NTRK1 NTRK2 NTRK3 PDGFRA PIK3CA PTEN RELA ROS1 TSC1 TSC2 YAP1
Column: CJP2-11-e70057-s001.pdf-0-ACVR1

Genes (19): AKT1 APC BAP1 BCOR DICER1 FOXR2 GLI2 GNA11 GNAQ KDM6A MGMT MYC NRAS PRDM6 PTCH1 SMARCA4 SMARCB1 SMO SUFU
Column: CJP2-11-e70057-s001.pdf-0-CTNNB1

Genes (19): BRCA1 BRCA2 CDK4 CDK6 DAXX DDX3X FAT1 GNAS HRAS KDR KIT KRAS MDM4 MLH1 MSH2 MSH6 PIK3R1 PMS2 PPM1D
Column: CJP2-11-e70057-s001.pdf-0-MEN1

Genes (19): ARID1A ARID1B ARID2 ATM CDKN2C CHEK2 CREBBP ERBB2 ERCC1 ERCC2 GSTM1 GSTP1 GSTT1 KMT2C LRP1B MDM2 NOTCH2 RB1 SETD2
Column: CJP2-11-e70057-s001.pdf-0-PTPN11

Genes (5): PKHD1 STAG2 TOP1 UGT1A1 XRCC1
Column: CJP2-11-e70057-s001.pdf-0-NOTCH3

Paper: PMC12573470
